Paper: PMC8659302
Source: Rummagene, which extracts columns of genes from supplementary tables. Genes are given as human symbols even where the study used another organism, and not in the table's order.

Column: pone.0260745.s006.docx-0-S5_Table_Genes_sequences_Sequencing_results_obtained_from_PCR_product_of_Bos_taurus_specific_primers_for_genes_under_investigation
Caption: Genes sequences.Sequencing results obtained from PCR product of Bos taurus specific primers for genes under investigation.(DOCX)  Click here for additional data file
Genes (38): ACTB, ALOX15, ALOX5, CASP1, CCR2, CD14, CD44, CX3CR1, CXCL8, IDO1, IL10, IL18, IL1B, IL1R1, IL4, IL6, IL6R, IRAK1, ITGAL, ITGB2, LCN2, LGALS8, MMP9, MPO, MYD88, NLRP3, S100A8, SDHA, SELL, SELPLG, SOD1, SOD2, TLN1, TLN2, TLR2, TNF, TNFRSF1A, YWHAZ

Column: pone.0260745.s005.docx-0-S4_Table_PCR_primers_GenBank_accession_number_sequence_and_amplicon_size_of_primers_used_to_analyze_gene_expression_by_quantitative_PCR_1
Caption: PCR primers.GenBank accession number, sequence, and amplicon size of primers used to analyze gene expression by quantitative PCR.(DOCX)  Click here for additional data file
Genes (23): ACTB, CCR2, CD14, CD44, CX3CR1, IDO1, ITGAL, ITGB2, LCN2, LGALS8, MMP9, MPO, MYD88, S100A8, SDHA, SELL, SELPLG, SOD1, SOD2, TLN1, TLN2, TLR2, YWHAZ

Column: pone.0260745.s005.docx-1-S4_Table_cont_GenBank_accession_number_sequence_and_amplicon_size_of_primers_used_to_analyze_gene_expression_by_quantitative_PCR_1
Caption: PCR primers.GenBank accession number, sequence, and amplicon size of primers used to analyze gene expression by quantitative PCR.(DOCX)  Click here for additional data file
Genes (15): ALOX15, ALOX5, CASP1, IL10, IL18, IL1B, IL1R1, IL4, IL6, IL6R, IRAK1, IRAK4, NLRP3, TNF, TNFRSF1A
